Paper: PMC5811837
Gene lists read by software from the paper's tables and supplementary files (Rummagene). Names were converted to human gene symbols, whatever the organism studied; row order is not kept.

Column: Table6.XLSX-Table_S6-Unnamed_4
Caption: or from genes that are involve in regulating miRNAs that target metastasis-related genes (Table **S6**)  Click here for additional data file
Genes (7): ARHGEF1, LMNB1, MSH3, RUNX1, SMAD2, TUSC3, ZEB1

Column: Table5.XLSX-Table_S5-Unnamed_5
Caption: generated from 24 genes that are included in the cancer Gene Census (http://cancer.sanger.ac.uk/census; Table **S5**)  Click here for additional data file
Genes (23): ACVR1, ARHGAP26, ASPSCR1, ASXL1, BCL11B, CTCF, DROSHA, ETNK1, FANCA, FHIT, GPHN, LCK, MAP3K1, NF2, NFIB, NSD1, PPFIBP1, RANBP17, SPECC1, TET1, TMPRSS2, TTL, XPO1

Column: Table9.XLSX-Table_S10-Unnamed_8
Caption: See Tables S4, **S9**  Click here for additional data file
Genes (15): CDKAL1, CEP192, CEP70, CMTM4, CNPY1, FRAS1, GRIK4, KEAP1, LCK, PALD1, PAM, ROBO1, TMPRSS2, UIMC1, VIL1
